Paper: PMC13734958 (part 1 of 3)
Source: Rummagene, which extracts columns of genes from supplementary tables. Genes are given as human symbols even where the study used another organism, and not in the table's order.

Column: mmc1.pdf-0-JUNB_DNAJA1_UBC
Genes (9): TTN, RPS27, RPL13, RPLP2, EIF5, PICALM, RASA3, RPL28, HNRNPA2B1

Column: mmc1.pdf-0-CXCR3_RORC
Genes (7): FOXP3, CSF2, IL10, CCR4, IL22, CCR6, IL17A

Column: mmc1.pdf-5-TNIP3GBP2
Genes (23): FRY, IL1R1, CYTIP, CD44, CD47, SESN3, B3GALT2, TIAM1, PRDM1, PTGER4, GLS, CD274, IL2RA, SLA, BATF, LRRC8C, CD2, CCR4, GIMAP7, CCR6, DUSP4, NFIL3, MDN1

Column: mmc1.pdf-6-CTLA4; mmc1.pdf-6-CTLA4_1
Genes (6): NT5E, CDK6, PIM3, TNFRSF4, ITGA4, BCL2L1

Column: mmc2.xlsx-IL-10_Th1-like-gene
Genes (1081): RAB7A, TUBA1C, PGAM1, EEF1E1, SEC24A, DNAJC2, CEBPZ, PIGL, MAML3, MDN1, CHORDC1, TOMM40, TSC22D2, SBNO2, YES1, SRSF4, CD200, SLAMF1, DDX31, AGO2, AATF, EIF3A, ANKLE2, SAMD4A, NPIPB4, TNFRSF10A, MLXIP, SATB1, YTHDF2, PNN, CENPP, GBP5, INPP4B, DNAJC3, INSIG1, POLR1B, HDHD5, DUSP22, MTHFD2L, NOP58, RNGTT, LDHA, RRP1B, TGFBRAP1, USP36, SLC7A6, RPS23, ZHX2, RNF145, SIPA1L1, AGPS, ANP32B, NUP88, RPL22L1, MNAT1, AP3M2, LSG1, SLC1A5, PRDX4, SSR4, UTP20, KCNAB2, IL6ST, MTHFD1L, UTP18, ZCCHC7, LYAR, KSR1, LUC7L2, RHOH, HM13, RIOK1, C1QBP, NEDD9, ESF1, CEP85L, PREP, THOC1, USP42, CCND2, KLHL8, GCN1, UBE2N, PDIA6, NOC2L, TRIM44, WARS1, ASCC3, EIF3H, UBE3D, TXNRD1, TXLNA, CLN6, PIM3, YWHAQ, USP12, SPEN, TGS1, FABP5, KANSL2, HLA-B, SLC3A2, ZFR, TASP1, MLLT6, TDG, MED27, TSPAN5, YARS1, XBP1, STAU1, TIMM23, HERPUD1, CBFB, BCL2L1, LTV1, FARP2, PFDN2, XRN2, STX11, SNRNP70, FILIP1L, RPLP0, CCT5, STK4, HPRT1, MFSD2A, RYK, SND1, TET3, TCERG1, ARFGAP3, ARID5B, ITK, CCT4, CCT2, PPP5C, NARS1, TAF1D, CREM, HSPH1, STRBP, UBE2E2, SNX9, ZFC3H1, TUBGCP4, DHX37, MTFR1, TMEM70, DDX54, LRRFIP1, PRPF39, ACACA, SPAG1, YWHAG, SEH1L, MYO1B, RAB11A, GMDS, ARL8B, SNU13, RPL15, GPR171, SGPL1, CYSLTR1, TRNT1, ATP6V0C, NPTN, PER3, DDX10, SHLD2, ABCC1, RPS24, LYRM4, NOCT, UTP14A, ATP1A1, GCLM, ACSL1, MAML2, GPI, COLGALT1, PABPC1, HNRNPDL, PPTC7, WDR3, NT5DC3, TASOR2, RPTOR, SNX5, BCL2, KDM1A, RPL26, KLHDC4, GLS, COX6A1, RPS6KB1, MYDGF, AARS1, UBAP2L, CS, QTRT2, REV1, KLHL18, DHX30, ADPGK, RPL35, RIF1, SH2B3, ATIC, CD2, ASXL1, CUL4A, SINHCAF, BTF3, HNRNPR, AFG3L2, MYH9, KIF21A, PDE7A, PBRM1, PCBP3, NLN, LONP1, SERBP1, VSIR, EML5, SCMH1, RPS9, OGT, EIF2S1, COX10, SYNJ2, DUSP2, DENND4A, CYCS, ADK, EIF5B, CD274, PSMA7, NUDCD1, PTDSS1, SOCS3, SNRPD1, UBA2, YEATS2, CSPP1, RELB, TYW1, BTLA, MTAP, GLRX3, DNAJB11, SRSF10, RSL1D1, DNAJC11, TOMM20, ARHGAP25, UBE2W, AMD1, SPAG9, FKBP5, WDR12, AFG2A, IRF8, ACTG1, AGPAT5, GCFC2, GOLGA8A, SOD2, EEA1, MAN2A1, GATC, PDIA5, CALR, ATXN10, MAPKAPK2, REL, GLIS3, PNPT1, HNRNPM, NUP98, CSDE1, DHX33, CD81, UBE2F, PFKP, DHX15, IPO7, RBPJ, HK2, DENND5A, HLA-A, GPATCH4, EIF3J, HMGCS1, USP25, CD40LG, AHCTF1, METAP1, PCGF5, IDH3A, SUPT16H, SDCBP, APOL6, SMG7, IGF1R, SNRPA1, CNOT1, MAST4, EIF3D, INPP5A, CAMKK2, KTN1, ZNF783, CALU, HDAC2, EPRS1, VAPA, METAP2, ECHDC1, CD83, SLC7A5, USP10, SLC25A26, POLR1C, SMARCC1, THUMPD2, HNRNPK, TRPM7, ACVR2A, LCLAT1, MTRR, PMAIP1, NAA25, ZNF460, GSPT1, OLA1, PSMD1, DNTTIP2, RASA2, MIF, AGFG1, ZNF814, TSEN2, ZDHHC9, METTL2B, NRF1, IL7R, MTREX, ASAP1, WDR4, CAMK2D, BRAF, PUM1, FOSL1, DNAJA1, NFKB1, TRAK1, TRMT11, RPL9, SLC23A2, GALNT2, TSLIG3A, THOC2, CBLB, BUD23, EIF2A, DCAF1, GNL2, UBE3C, SLC16A1, EIF4B, YBX1, SFPQ, SNRPF, CD69, NIFK, PHF11, HNRNPA3, TG, NACA, COPS2, HIVEP2, HINT1, PER2, NDUFAF2, LDLR, NIN, NOL11, UQCRH, KPNA1, NOC3L, CCDC47, CLINT1, SQLE, TIAM1, PKM, GRIP1, HIVEP1, PBX4, SLC25A37, BPNT2, ATF6, RPS7, CHCHD6, ZNF827, KCMF1, PPARGC1B, NUP93, RHEB, TAGAP, SRSF7, SCFD2, RAPGEF6, F5, SLC39A14, PUM3, AKAP1, EIF4A1, CCNY, TRAF3, URI1, SLC39A6, RPL4, DKC1, EIF3E, SLCO3A1, PRP4K, MTDH, PRRC2C, CDK6, STAT5B, PDS5A, LARP4B, PSMB7, PDE8A, USP7, ALDH18A1, KDSR, VDAC1, TGFBR2, COG5, ITPR1, ZNF236, RABEP1, FOSL2, SLC19A2, TNFRSF10B, ENO1, TP53BP2, RPL6, VPS13A, NOL9, ZMPSTE24, CRLS1, PELI1, RPL21, CUL3, DHX36, PRKDC, PGAP1, TXN, WDR89, RHBDD1, SRPRB, ZSWIM6, NANS, JARID2, ENOSF1, DENND1A, CHCHD2, PINX1, PPIA, ADAR, XRCC6, HIF1A, CEMIP2, PSAT1, HEATR1, TOMM5, RPL10A, ADIPOR2, FUBP1, PPAT, BLTP3B, SET, NFE2L2, FOXK2, NFX1, CARS1, CAPZA2, PRNP, SIAH2, WRN, SLC20A1, FKBP1A, RBM8A, WWC2, ANAPC1, NR4A3, LETM1, SLC43A3, RPL7, NAA15, ATAD1, FAM91A1, POM121, ELOC, IL21R, SEC63, CHD4, HNRNPA1, FIRRM, TAP1, AIMP1, NDFIP1, TM9SF3, PTMA, FER, PUS1, PDZD8, HSPD1, RAB8B, KLHL6, SLC25A33, XPO6, RPL24, NAMPT, CD7, FOXJ3, PDK1, LRPPRC, STK26, EFTUD2, RPS5, ATP6V0A2, MAN1A1, IARS1, CSTF3, PRKCE, RAN, PRDM15, UBE2G2, ICOS, NFKB2, TFRC, ZC3H15, IFI16, HMGA1, GEMIN5, UTP4, RPN1, NFATC1, GLMN, NUP188, COMMD10, SELL, FAM133B, SEC62, PSMA2, TRIT1, BMS1, PPP4R2, CFLAR, NME2, TALDO1, TBCA, TAF4B, EIF2B3, GFM1, RPIA, MYO19, DOT1L, MAK16, GRPEL1, NFKBIA, TNFAIP8, ELMO1, EHD4, CHSY1, STAT5A, ATP2A2, FASTKD2, HSPA9, SLC35F2, MAMLD1, NOP16, WARS2, DDX21, PTK2, TXNL4A, MGA, CPD, BTAF1, ANKRD17, MACROH2A1, RBM27, SFXN1, GTF2F2, NSUN2, HNRNPD, NOL10, GBP2, DDX24, TMEM33, UBE2D3, RNPS1, UTP6, IPO5, TCOF1, MYCBP2, DOCK3, FBL, TMX2, FNBP1, SREBF2, HSP90B1, POLD2, LRP8, HUWE1, NCOR2, LRRC8B, PUS7, NOL8, ME2, SLC71A1, SYNCRIP, EBNA1BP2, CNBP, MRPL39, PFKFB3, SFXN4, NUP35, BLMH, RPAP2, CDV3, MAT2A, FNDC3A, RBM17, ADAM17, CAMTA1, E2F6, SF3B3, ACBD6, HLA-E, MAP4K5, UCHL3, PLEKHB2, EIF5A, STIP1, HNRNPU, NAA50, BCCIP, RSL24D1, RCL1, NUS1, SH3D19, CNKSR2, VMP1, LPIN1, AVEN, CYP51A1, ZNF587B, SIPA1L2, MTMR1, NOP56, NME1, EEF1A1, LRRC8C, EIF2S2, BACH2, NOLC1, CLUH, ODC1, NCOA3, SLC7A6OS, EEF1B2, NSMAF, TET2, B2M, TESPA1, IQCB1, ZBTB11, GTPBP4, RRP12, IMP4, EZH2, AGPAT3, CELF1, XRCC5, YWHAE, SMARCA4, AFAP1, TRAF1, RBM19, EXOSC7, TRAP1, TAPBP, UBAP2, FUS, SHQ1, POLR3E, SNRPB, CCT3, HNRNPH1, IPO11, NPM1, SRM, HSPA5, ZNF121, ATL2, TOP1, ARID5A, PITRM1, FBXO31, NUDT4, NIPA2, RRAS2, HK1, SRP72, ETF1, HNRNPAB, IRF1, SLC20A2, NDFIP2, PRPF40A, GPR183, PTPN11, LAPTM4B, RPL5, COMMD1, MOSMO, BATF, SUPT3H, PHF6, UBE2E1, HMGCR, NOM1, PDIA3, TM9SF4, KPNB1, POLR1A, HOOK1, EHMT1, KCNQ5, PMM2, HNRNPC, SLC25A32, ATP1B3, DNAJC10, RPL17, NAA20, XPO5, PPRC1, SLA, CHD7, RBM26, TNFRSF1B, DCAF13, BTG3, ZNF267, TRMT10C, PGK1, GABPB1, MAP4K4, FOXP1, RRP15, RYBP, ATG5, SLC39A10, CEP83, U2SURP, SNAPC1, TNPO2, KLF9, SRFBP1, PABPC4, SDF2L1, SYTL3, EIF3B, UIMC1, ZNF26, SMG1, NABP1, IL15RA, NFAT5, RRP7A, XPOT, EIF4G3, MTPAP, IL2RA, HDAC4, MRPS35, DCAF4, SRGN, ELOVL5, UBE2L3, KPNA3, DHX9, PGGHG, ATAD3B, HSPE1, EIF4G1, BAZ1A, UBE3A, TCF20, TCP1, CLIP1, LDHB, PPA1, CMSS1, TTF2, ACTR3, FRMD4B, GATAD2A, SFMBT2, TSR1, MDFIC, SLC7A1, RPL7A, PRMT3, DDX55, BRIX1, DESI1, TUFM, EIF2S3, MPHOSPH10, ECPAS, PTPRE, TNPO1, NPIPB5, CYTIP, INO80, EIF1AX, CD48, ZNF37A, EP400, OTUD6B, SELENOI, IFRD2, MAPKAPK5, TMEM38B, DTNBP1, ZNRF3, ILF3, AREG, ABCE1, RACK1, RPL14, KPNA4, RASSF5, NUDC, OTUD4, MTHFD2, TTC27, ADSL, PEAK1, URB1, TMBIM6, NCBP2, NAB1, CDC123, QSOX2, RAB11FIP1, MAPK6, ATP13A3, IKZF3, DDX18, TMEM120B, DDB1, SLC24A1, DAP3, NSA2, SUSD6, RPL22, ADNP2, LSM7, VAV1, MYC, PSMD14, EVI5, ADAMTS17, IRF4, KARS1, HOMER1, PKP4, WNK1, RPSA, TULP4, NRIP1, NUFIP2, HSPA8, TKT, CAPRIN1, PSMD12, MRTO4, EIF1, VCP, BICDL1, FBXW7, SLC25A13, EIF4E, PHF20L1, PPP2R2A, HNRNPF, PDCD11, PTGER4, SLC9B2, PTPN2, NOP14, MRPL3, XPO4, PELP1, FAM241A, EIF5, ACSL4, AHR, ICE1, FAM184A, SCAMP3, NAP1L1, ABCC4, FNBP4, BCL2A1, CD44, ENOPH1, CCT8, NOP2, HSP90AB1, CTPS1, GSR, BZW2, CERS6, NUCLEOLIN, UBE2D1, G3BP1, ZNHIT6, PRRC2B, ABL2, RAB10, DEAF1, CCT6A, GART, RPL8, STAT3, GMPS, CAMK1D, SMS, QKI, CPSF6, KLHL15, NOTCH1, REV3L, STK17B, FNDC3B, PAICS, BCL2L11, FKBP4, TRAF3IP2, NFKBID, ZC3H18, APP, ANKRD11, LCP1, TEX10, MRPL32, PNO1, SCAP, DGKD, SURF6, TRA2B, KDM5B, WDR43, PRKCA, MIMS1, NDC1, SELENOS, IFT57, CSNK2A1, NAF1, MGAT5, NMD3, LARP1, ACLY, RBM25, GALNT11, MCMBP, SEC11C, SVIL, CAPN15, RAD23B, EIF3M, CUL1, ILF2, TSHZ2, RPS13, FYN, NDUFB9, USP31, TNIP3, ADARB1, MRPS28, GNPDA1, UCK2, HACD3, NOTCH2, GPHN, DCUN1D5, GNL3, CANX, NAT10, TARS1, WDR36, SELENOK, RCC2, B4GALT5, FXN, PAM, ABCF2, SDAD1, ABCF1, PGS1, ADTRP, NUP153, PRDX1, HSPA4, CCDC12, LARS1, NUP58, PA2G4, ZNFX1, MAP4K3, SACS, LARP4, AIRIM, OPA1, USP15, RPF2, CD47, CDH23, VKORC1L1, BDP1, MSMO1, MAP3K14, PAK1IP1, USP14, DDX39A, IFNGR2, WDR75, GFI1, HSP90AA1, SEC31A, TXLNG, URB2, KDM6B, SNTB1, PTPN1, CHLSN, TIMM44, QTMAN, EWSR1, STAT4, UFM1, FARSB, PITPNB, ACTB, NUFIP1, NOPCHAP1, MRPS27, PKIA, PTRH2, RNF19A, MYBBP1A, IL4R, ZNF143, EEF2, NCLN, ELL2, RBM28, SIK3

Column: mmc2.xlsx-Transitioning-gene
Genes (191): PAG1, SYNE1, CD52, PHTF2, TRPS1, STAU2, MAP3K1, MAP3K5, NR3C1, TBC1D5, RAPGEF1, MSI2, DIAPH2, ITGB1, NCOA2, CCDC91, UBASH3B, CD226, UTRN, TSPAN5, KLHL5, SMAD3, KAT6B, PTPRC, SKAP1, RESF1, EPS15, ZBTB20, ATF7IP, ELMO1, SLC5A3, ESR2, LIMS1, UST, CASK, ARL15, FTO, TNRC6B, STK39, EPB41, ZNF831, VOPP1, SH3KBP1, RAPGEF2, ARID5B, ITGA4, RFX3, PHACTR2, ST8SIA1, PPP1R16B, LRRC8D, PPP3CC, OSBPL3, RNASET2, RPS6KA2, DCP2, DGKH, CELF2, CCSER2, APOLD1, PTPRJ, IFNAR2, TLK1, EPC1, TRERF1, ANKRD12, ADD3, DUSP16, ZNF292, STK38, SYNE2, FUT8, RCSD1, ZNRF2, EPHA4, ARAP2, DOCK9, PBXIP1, PASK, GPR174, TTC39C, TMEM245, ZC3H12D, METTL15, RAD51B, MBP, RNF168, SERINC5, STK10, GPRIN3, PRKCB, MAN2A1, GLCCI1, FYB1, PYHIN1, SLAMF6, RABGAP1L, FKBP5, IPCEF1, TOX, TNFSF8, ST6GAL1, AMMECR1, TBC1D4, IQGAP2, TIPARP, PREX1, TMEM156, EPSTI1, ETV6, PAM, ANO6, P2RY8, OPRM1, ARHGAP35, CBFA2T2, OPTN, SPON1, SMCHD1, CEP128, ITGAL, MYO5A, SESN3, TRAPPC9, LDLRAD4, THEMIS, FBXL17, PHF21A, LRBA, ICOS, PCNX2, EXOC4, DOCK8, HNRNPLL, CD58, UTY, RIPOR2, PPP2R5C, TANK, NEK7, GCNT4, CNOT6L, ATXN1, TNIK, ANKRD36, IL6R, ATP2B4, CDYL2, PGM2L1, WIPF1, CDC14A, DENND4C, SLC9A9, FCHSD2, CYTH1, PDE4D, FAAH2, PRKCH, LEPROTL1, NT5DC1, MCUB, TCP11L2, ANK3, TC2N, APBB1IP, MAF, CATSPERB, OGDH, ITM2A, SGPP2, ZMYM2, MIB1, AKAP13, DOCK11, BLTP1, WNK1, NCOA7, RORA, PHIP, BBS9, ARHGEF3, P2RY10, ATXN7L1, CLDND1, CMTM8, KLF12, CD84, LYST, CD28, PARP4, CCM2

Column: mmc2.xlsx-Th17-like_memory-gene
Genes (432): KIAA0319L, ATXN1, TRAM1, TANK, PPP1R12B, MT-ND4L, POLK, PICALM, SP100, AFF1, MACF1, CD96, ATF7IP, SPTAN1, EPG5, STRN, RPS6KA3, SEPTIN9, DPYD, EPHA4, CCDC7, SRGAP2, MT-ND6, ZDHHC2, ZNF652, TBC1D5, CPEB3, RIC8B, SSBP2, MAN1A2, MIB1, RESF1, QTMAN, RCSD1, MAP4, AP3B1, RBL2, CATSPERB, HDAC8, VWA8, STX8, MYO1F, TNFSF8, MT-ATP6, HNRNPLL, TACC1, DIAPH2, RPS6KA2, GPRIN3, AGPAT4, TPK1, NPC1, GAB3, LRRFIP2, ERN1, CXCR4, PBXIP1, RSU1, ITGA4, GALNT10, OXR1, ST3GAL1, TNFSF13B, ZZEF1, CEP112, EMB, MAP3K5, SFMBT1, FAM168A, TMEM165, SUN2, ITGAL, FMNL1, THEMIS, IQGAP1, TDRD3, FLI1, PHIP, SORL1, ODF2L, BTBD9, OGDH, BRD10, CCM2, EPC1, BTD, UBE2Q2, CD52, CD99, SYNE2, MT-CO2, CELF2, RANBP9, UBR2, NCOA7, PTBP3, RAP2B, EPS15, PHACTR4, MT-CO3, SMAD3, AGO4, SEC24D, MIS18BP1, CHD9, RAD51B, DGLUCY, DNAAF9, UTRN, SLC33A1, ZBTB1, KIF5C, CNOT6L, EIF4E3, PTPN22, SPCS3, RNF13, ZNF75D, SYNRG, APOLD1, EML4, BMPR1A, ANXA2, ZFYVE28, SLFN12L, MAP3K1, STK24, CHST11, SMAP1, ANKRD36, ADAM19, TC2N, PELI2, CBL, MBNL2, JAML, EXOC6B, TTC39C, GLB1, CENPK, CDC73, DUSP16, RAPGEF2, SPIDR, MAP3K4, MFHAS1, ARL15, AUTS2, FAF1, KAT6B, CRYBG3, RSRP1, RUFY3, PDCD4, LGALS3, SERINC5, MT-ND3, ZNF292, CBFA2T2, NCOA2, ACAP2, RAPGEF1, ARRDC3, SMYD3, LPGAT1, DENND4C, KLF6, CCR6, HYCC1, OGA, PHTF2, LRBA, ATP2B4, RAB27A, CLSTN1, TNIP1, TRAT1, CEP128, STAU2, PLEKHA2, RPS6KA5, CDC42EP3, PLCB1, ATP2B1, CARD8, FGD3, NR3C2, ANTXR2, TBCK, TANC2, STK3, SAMSN1, ZNRF2, INPP5D, ZMYM2, MAF, ANKUB1, CLASP1, NEK1, PATJ, GNAQ, LMO4, DOCK8, WDFY2, BBS9, CAPN7, TMEM181, ADD3, DARS1, PREX1, STIM2, SSR3, TOP6BL, AKT3, DPP4, SESN1, KAT2B, PAG1, MPRIP, DDB2, SMARCA2, GARRE1, ITM2B, PLEKHA5, ITGB1, HELZ, BMAL1, FAM13A, CLOCK, ZFP36L2, CERK, DOCK9, BLTP1, NEK7, SOS1, KLF13, STK10, S100A6, MYO5A, STRN3, CD58, REEP5, CMIP, MBP, EXT1, DOCK2, GALK2, LIMS1, TIMP1, ATOSA, USP9Y, PPP4R1, TIPARP, PTPN13, DTNB, GALM, IQGAP2, PTPN4, CLDND1, CAPN2, PFKFB3, RELL1, P2RY8, NMRK1, SYTL2, CLCN3, IL7R, ADAM23, NT5DC1, BRWD3, VOPP1, TVP23C, TGFBR3, PTPRC, ID2, N4BP2L2, RNF38, MPZL3, RORA, MYBL1, ATP11B, CAMK4, METTL15, CREB3L2, MCTP2, PRKCQ, LPAR6, RABGAP1L, TPD52, RDX, MT-ATP8, ALOX5AP, RUNX2, ARHGAP15, ANO6, UBR3, REPS1, NTN4, LPXN, SH3KBP1, TMX4, KLF12, FOXO3, RNF24, GRAP2, RNF168, ARFGEF1, MT-ND4, AKAP13, VPS13C, NR1D2, PARP4, AEBP2, HERC4, MT-ND1, CYBA, CYTH3, PPP3CA, ZFP36L1, PPP2R5C, SKAP1, AHNAK, PCM1, RPS6KC1, KIF13B, ANXA1, DIAPH1, GPR171, PCNX2, OSTF1, MT-ND5, STAM, MT-CYB, STK39, ZNRF1, CD28, XKR6, ANKRD28, S100A4, FRY, CDC14A, DENND1B, EVA1C, NEO1, REEP3, KIAA1328, VPS45, SENP7, MAGI3, WWOX, PRKCB, BORCS5, RNF213, IL18R1, LPP, MAP2K5, ZBTB20, MCF2L2, INVS, CTNNA1, ZNF831, IL10RA, RAB6A, KDM4C, STK38, PLCG2, ESR2, CASK, SAMD12, SPOCK2, ADAM10, BCAS3, PHF21A, MT-ND2, GAB2, RFX7, CCSER2, UST, MGAT4A, SMURF2, AFDN, DNAJC1, XYLT1, TRAPPC9, PDE4D, DISC1, PPP1R16B, TSC22D1, ST6GAL1, VCL, HIPK2, TNRC6B, MT-CO1, FBXL17, SLC4A7, SNX14, UTY, MGAT5, MYO1D, EHBP1, PRDM1, ATF7IP2, CD226, TLE4, PDE3B, ADK, MB21D2, RBMS1, UBE2H, EXOC4, RBPJ, CMTM6, PARP8, ARB2A, CAST, P4HA1, NMT2, SBF2, PLCL2, USO1, ABCB1, MBD5, GOLGB1, CDK19, NIBAN1, BIRC6, OSBPL3, TRERF1, KLHL5, LTB, PHACTR2, CARD11

Column: mmc2.xlsx-Th1-like_memory-gene
Genes (229): TCF12, BORCS5, EPHA4, PAG1, MACF1, PATJ, NCOA2, DIAPH1, MT-ATP6, MAP3K5, DENND1B, ARHGAP35, AFDN, S100PBP, MT-ND2, SMAD3, TUT7, CMIP, SAMSN1, ITGB1, BIRC3, TIPARP, MT-ATP8, RAB27A, PCNX2, WDFY1, RPS6KA3, ATP2B4, CBLB, TTC39C, RPS6KC1, STK3, PPP3CA, MFHAS1, ATP2B1, PLEKHA5, STK39, ZNF704, MT-CO1, MSN, SENP7, MCTP2, TANK, GALNT10, CHD9, IQGAP2, TBC1D5, PPP1R16B, MICAL3, PTPN22, CDK6, BMAL1, GRAMD1B, TNFSF8, PCNX1, MT-ND5, NFKBIA, RTN3, IL7R, PIP4K2A, SMURF2, ALCAM, CYBA, PRKCQ, KLF6, PLCB1, MGAT5, DPP4, MYO1D, CDC14A, MT-ND4, CAB39, ARHGAP15, LUZP1, NFATC2, OSBPL3, ARAP2, TNFAIP3, CD226, MT-CO3, CD99, PELI2, SMAP1, CHST11, BATF, ST8SIA1, RNF19A, AHNAK, SPIDR, UBR2, RUNX3, TGFBR3, CD58, SYTL2, CD2, PMEPA1, STK24, ATXN1, LRRFIP2, LGALS8, CLDND1, ACTN4, NECTIN3, BMPR2, KIF5C, LPP, XYLT1, PDE4B, KSR1, SIPA1L1, GAB2, PAM, LRIG1, TNFRSF4, RUFY3, ANXA2, ID2, TIAM1, SOS2, AHR, RAPGEF1, DIAPH2, NF1, ZFYVE28, NR3C1, PARP8, CCL5, NPC1, BMPR1A, UST, MT-ND4L, MT-ND3, PRDM1, CXCR4, UBE2Q2, THEMIS, IQGAP1, SYNE2, DNAJC1, MAP4, EPS15, ETV6, SIK3, C21orf91, NELL2, HNRNPLL, MDFIC, GALNT7, GPR171, MBP, ADK, JAML, RUNX2, JAZF1, MCOLN2, ZFP36L2, NIBAN1, RAPGEF2, ANTXR2, MIB1, SLAMF1, MYO5A, PICALM, PREX1, CD274, CTNNA1, RORA, PHTF2, TC2N, TPD52, GNG2, DENND4C, ANK3, SP100, INPP5D, KIF13B, SOS1, TSC22D1, GPRIN3, PARP4, ZBTB20, EMB, DUSP16, TNFRSF1B, ERN1, RDX, GNAQ, MT-CO2, RNF213, WIPF1, ARHGAP26, MBNL2, RABGAP1L, P2RY8, MT-ND1, ANXA1, MYO1F, B4GALT5, ADAM19, PHACTR2, HIPK2, SBF2, GPR174, CD96, ITGA4, MPZL3, PTK2B, CDC42EP3, STOM, AUTS2, RBPJ, NEDD9, MAF, SLC4A7, MT-CYB, MB21D2, EML4, ANKRD28, SLFN12L, EEIG2, RAP1GDS1, VIM, LPGAT1, CASK, SEL1L3, SFMBT1, RAB11FIP1, AKAP13, CAST

Column: mmc2.xlsx-Naive_2-gene
Genes (142): TNRC6A, TBL1X, HIVEP1, SKIL, MORC3, CD55, CRTC3, APBB1IP, CHMP7, RFTN1, CLEC2B, RESF1, MAPK8, IPCEF1, CAMK4, CEP170, SMAD7, ZSWIM6, ARHGEF7, MGAT4A, BIRC2, WDPCP, RB1CC1, TMSB4X, ARHGDIB, ZNF506, SARAF, PSEN1, ITPKB, NR1D2, PCSK5, SSH2, NDFIP1, TLE4, EVL, CALM1, KAT6B, LAT, OSBPL8, FYB1, PTK2, SEPTIN6, RASA3, ADD3, CD3G, TMEM131L, RCAN3, SPOCK2, SLC38A1, ETS1, APC, NPAT, LSM14A, CRYBG1, CCR7, CREBRF, ANKRD12, PKN2, MAN1C1, TCF7, RASGRP1, HTT, SLCO3A1, CYFIP2, PDK3, EEIG1, UBE4B, ERBIN, PRKCQ, RTTN, ZFAT, UBE2B, SPTBN1, MACO1, COPB1, CD247, SNRK, RBL2, PMEPA1, TMSB10, DOP1A, ERC1, FHIT, SLC38A2, NLRP1, AKT3, RUNX1, RSF1, PPP2R5C, KIFAP3, GIMAP7, LEF1, MARF1, RASA2, MED13L, TOM1L2, ZC3HAV1, PCBP3, OXNAD1, BTRC, USP3, CD6, PSMA1, LIN54, PITPNC1, KDM7A, KLF3, RAB3GAP1, CSGALNACT1, PRKCH, PRAG1, DOCK11, GLG1, CELF2, MAP3K2, LNPEP, XRN1, HBS1L, INPP4A, ABLIM1, RASGRP2, OPRM1, LRCH3, CREBBP, TXK, EMSY, ZNF44, PACS1, MCUB, RAB14, PPP1R2, TNRC6B, LEPROTL1, SMCHD1, RASSF3, ARL4C, PAN3, RICTOR, PLCL1, UBC, TXNDC16, PIK3IP1

Column: mmc2.xlsx-Th2-gene
Genes (261): PREX1, ARFGEF1, P2RY8, TBC1D5, ADAM19, ASAP1, PRKCQ, EML4, UST, RNF125, MICAL3, SGMS1, ARHGAP5, PAG1, IGSF9B, CSGALNACT1, RUNX2, RPS6KA3, BRD10, TESPA1, GPRIN3, TLK1, ERN1, GOLGB1, GATA3, PARP8, KLF12, SLC4A7, SFMBT1, ATXN7L1, SAMSN1, VGLL4, LEPROTL1, PATJ, UBR3, TRAPPC9, IL10RA, ZFYVE28, NCOA2, MTERF4, ARHGAP15, KDM4C, RABGAP1L, KAT6A, PARP4, ESR2, NFATC2, ZBTB25, FGD3, BCL11B, ZFP36L2, LPP, DDB2, TRERF1, OSBPL3, GAB2, DUSP16, MT-ND5, FYB1, GPR171, AGTPBP1, AKT3, KLF7, RC3H2, FHIT, KIF1B, LGALS8, MTM1, MFHAS1, KANK1, IQGAP2, EIF4E3, SLC9A9, IKZF1, PHF3, ZBTB20, TIAM1, LRIG1, WNK1, RNF24, SNED1, UTRN, MBNL1, ARHGAP21, MBD5, SLC39A8, CNOT6L, AHNAK, FAAH2, HGSNAT, TTC39C, ANXA1, EPC1, HNRNPLL, GRAP2, DPY19L1, ACVR2A, WWP1, NR3C1, NCOA7, PTGER4, GSTK1, IL4R, CAPN7, ARHGAP35, RBMS1, PRR5L, MAP4, ZNF831, RPS6KA5, TNIK, UBASH3B, MPP7, ARHGAP12, CLDND1, CDC14A, CSNK1G1, SERINC5, SNRNP200, SORL1, RNF213, GALK2, EMB, TBC1D2B, ITGB1, PPP3CA, FBXW7, KIAA0319L, RTKN2, SND1, LPAR6, OGDH, ZNF75D, GLB1, PTBP3, S1PR1, LYST, CXCR4, AKAP13, CD99, AHI1, AFF1, PPP2R5C, GPCPD1, CMTM8, RALA, CARD8, ST6GAL1, AP3M2, CD58, MBP, MT-CO2, ATXN1, DENND1B, GIT2, FLI1, TMEM245, DOCK9, TTC33, ANK3, SFXN1, CYSLTR1, EPS15, DARS1, PHTF2, MAP4K4, MT-ND3, PCM1, CHST11, ETV6, ITPKB, SPON1, MT-CYB, CAMK4, MICU3, MAP3K3, PLCG2, BAZ2B, CD226, TNRC6B, PDE8A, RUFY3, CDHR3, RIPOR2, TGFBR3, ST3GAL1, STT3B, ARAP2, ANKRD13A, PHACTR2, PABPC1, PPP1R16B, VOPP1, EDEM3, ARL4C, KIF5C, TMEM65, CDC42SE2, PCNX2, CCND2, ICOS, GNAQ, NIBAN1, SLC16A7, TRAM1, SYNE2, RASA1, PACSIN2, SOS1, CYBA, ZNRF2, PLEKHA2, FUT8, MBNL2, EPHA4, MT-ATP6, ANKRD36, MT-ND4, KMT2A, BBS9, ZMYM2, PIK3R1, LRRFIP2, GLUD1, DPYD, GARRE1, NEK1, ITK, MIB1, BLTP1, SEC24D, USP48, TSC22D1, RFFL, RAB11FIP1, RNF19A, SEMA5A, ECE1, CCSER2, RELL1, NCK2, CD5, SESN3, PPARD, DYM, FTO, CAB39, CCR4, RASSF3, PCNX1, ELF2, PRKX, PPP1R12A, RNF168, MAP3K1, SEL1L3, DIAPH2, TRAT1, PGAP1, PPP3CC, SLC30A7

Column: mmc2.xlsx-Treg_naive-gene
Genes (71): PRKCB, RBMS3, ZNRF2, DGKH, IKZF2, CTLA4, IPCEF1, PELI1, CMTM6, MYB, LRIG1, FOXP3, TOX, NSD3, PYHIN1, SLC12A6, THADA, SMCHD1, EEIG2, FIRRM, HUWE1, PDE4D, SKAP1, ARID5B, OPRM1, SGPP1, GK, PDE4B, USP15, TAFA2, RPS6KA5, GNG2, STAMBPL1, UST, FAS, SAMSN1, CHST11, ZCCHC14, INPP5F, GPHN, ARHGAP25, TIGIT, NDUFV2, TNFRSF1B, LDLRAD4, RTKN2, IL2RA, TBC1D4, GCNT4, LEF1, BCL2, UGCG, STAM, ATXN1, PRDM1, VAV3, SESN3, GRIK1, GLCCI1, IL2RB, HBS1L, ETNK1, PTPRJ, CASK, MAP3K5, BACH1, NABP1, CLIP1, SGPP2, TSPAN5, ZC3H12D

Column: mmc2.xlsx-Early_active-gene
Genes (395): MCL1, CCDC59, FNDC3B, MAP3K2, TOP1, SRP54, RAB14, CLK1, ARID2, FXR1, IDI1, ZBTB10, MED4, PTMA, C9orf72, ZNF207, NASP, ETF1, NFATC1, RBM23, ABCF1, RAB11A, RAB8B, PPP2CA, UBQLN1, USP37, ZNF331, CXCR4, SLC38A2, DYRK1A, SBDS, SAT1, LUC7L3, IP6K2, PAPOLA, CCNK, UBE2S, MOB4, NFKB1, UBE2B, CCDC174, DNAJA1, NOP58, DNTTIP2, OAZ1, RAPGEF6, DDX5, FUBP1, MFAP1, CALM1, WDR26, IRS2, CLEC2B, UBC, PTGES3, POLR2A, CDC42, OSBPL8, RPS6KB1, SELENOK, RPL9, KMT2E, ELF1, ZFP91, DCP1A, TMEM71, PER1, BTG1, SCML1, TCP1, LEMD3, DDX3Y, PNN, HIPK1, CHD1, CWC25, ZHX2, NAMPT, RSRC2, CRYBG1, AHSA1, REL, ETV3, CCDC93, SNX9, RBMX, SEC23B, KDM6B, HIVEP1, ZNF267, NSD3, NFE2L3, HNRNPUL1, H3-3B, CREM, HAX1, TNKS, YWHAZ, UBB, PNRC1, EIF1, SYTL3, SF3B1, H3-3A, COPB1, NR1D2, TRA2B, RAB21, UQCRC2, DEAF1, CROCC, PPP4R3A, WDR74, ADNP2, CCNT1, PCF11, VMP1, AKIRIN1, NFKBID, BABAM2, ISY1, CD69, WDR48, RAD18, RAD21, P2RY10, RALGAPA1, ATP5MG, CHIC2, ZFC3H1, GADD45B, CHORDC1, PPP1R10, DENND4A, TPT1, VPS37B, RBM39, GPR132, BTG2, RANBP2, NFAT5, TAF1D, ZFAND5, SLC2A3, VAPA, RUNX3, HNRNPA3, BUD31, TXNIP, SUB1, SMARCA5, TSPYL1, CHD2, AFF4, RSRP1, NABP1, QKI, NFKBIZ, MYLIP, IL23A, STK17A, BIRC2, OFD1, JOSD1, H2AZ1, YY1, CALM2, THAP2, RELB, WBP11, HNRNPU, TMF1, NR4A2, NR4A3, IFIH1, PBRM1, HSPE1, KLF6, TLE4, ARHGAP31, DPM1, GNB1, PNRC2, YME1L1, SATB1, MSL3, EVI2A, CUL3, TRAF1, FUS, PPP1R2, SQSTM1, TGIF2, SRSF2, IRF1, CENPC, ZFP36L1, HYCC2, TAB2, YTHDC1, RAB1A, SNRPG, HNRNPC, FTH1, CNOT1, TOPORS, ATF4, USP9X, BCAS2, ARF1, ARMH4, IFRD1, USP36, NUFIP2, SLC30A7, IST1, DDHD1, BZW1, SRRM2, SAP18, SAFB2, UBE2D3, NAP1L1, HNRNPH3, HSPA9, NSUN6, MORF4L2, USP47, HSP90AB1, KDM5A, HIVEP2, STX5, AGO3, H4C3, GNAS, SRSF5, YES1, PNISR, BIRC3, SMAP2, CDK11B, NFKB2, HEXIM1, DDX24, GTF2B, PATL2, SON, PRRC2C, AP3M2, ARL6IP5, FBXO11, IVNS1ABP, ARID4B, IER5, PNPLA8, TSC22D2, IRF2BP2, STAG2, SKIL, ZBTB1, KDM6A, DIS3, MEF2D, CPEB4, SDCBP, ZC3H7A, RPL24, KRR1, FOS, TAF7, DDX3X, PPIL4, ERO1B, MAP1LC3B, WAC, DNAJB6, TSPYL2, UBR1, HELB, JUNB, PIK3IP1, KLHL24, GNL3, HNRNPM, BRAF, RB1, NR4A1, WSB1, FAAH2, EZR, TAF4B, PPP1R15B, EIF4G2, DLG2, ZNF10, YPEL5, PHF19, ARID4A, SPAG9, STAT3, STK17B, CCNL1, PPP1R15A, SMAD7, ST13, ATXN2L, GPBP1, HBS1L, NFKBIA, EIF1B, SPTY2D1, CD83, NUP58, ARIH1, CDK17, HSPH1, TUBB4B, PMEPA1, ID2, C6orf62, KLHL15, SKI, SRRM1, VAMP2, CYLD, NFE2L2, TANK, BCLAF1, SRSF7, AMD1, TOR1AIP1, NUP210L, CACYBP, IER2, G3BP2, PGAP1, HNRNPA2B1, RBM8A, NAF1, CREBRF, ARF4, HOOK2, EIF5, CCNH, PDCD4, SFPQ, ELOVL5, PLEKHB2, SLC12A2, RHOH, HSPD1, HBP1, RTF2, TRA2A, HNRNPH1, HSP90AA1, TP53BP2, NFKBIB, PABPC1, CHMP1B, EIF4H, GGNBP2, LPXN, EP300, TNFAIP3, DNAJB1, INTS6, SC5D, JMY, EIF4A2, RASGEF1B, EPB41L2, CREBBP, MED13, RLIM, UBR5, ABCC1, ZSWIM6, MORF4L1, DDIT4, FAM177A1, HSPA8, SRSF3, TMSB10, GOLGB1, JUN, BRD2, DDX18, SKP1, ARL5B, WHAMM, EIF4A3, COPA, EIF1AX, PRPF38B
